Paper: PMC9445988 (part 1 of 6)
Source: Rummagene, which extracts columns of genes from supplementary tables. Genes are given as human symbols even where the study used another organism, and not in the table's order.

Column: Table_7.XLSX-tissue-specific_GO-Unnamed_4
Caption: and 16 tissue-specific genes in both MDD and BP from CRE, PFC, and PBMC (**Supplementary Table 7**)  Click here for additional data file
Genes (254): ABCD1, ADAM12, ADCY2, ADM, AIF1, AKAP6, ALOX5AP, ANK3, ANXA1, APAF1, AQP3, ARHGAP15, ARL3, ASAP2, ASCC2, ASGR1, ATG3, ATP13A1, ATP2B1, BAK1, BCAR3, BLTP1, BSN, BTN3A1, C6orf89, CABP1, CACNB2, CADM1, CAMTA1, CAPG, CASP4, CASP8AP2, CD160, CD69, CDC25B, CDH11, CDH8, CEACAM8, CFD, CHSY1, CLN5, CLU, CNOT4, CNTN1, COBLL1, CORO1B, CRHBP, CRISPLD2, CTBS, CYP7B1, DAGLA, DCHS2, DCLRE1C, DEFA4, DENND1A, DGKB, DKKL1, DNMT1, DOCK10, DSCAM, DUSP1, EEF1A2, ELF1, EMILIN3, ENOX1, EPHX2, ERAP2, ERBB4, ESR1, ETS1, EVI5, FAM3A, FASN, FCGR2A, FGFR1, FLI1, FRZB, FST, GABRB1, GATA1, GATM, GBP5, GLO1, GMPR, GPX1, GRIK2, GRIN2A, GRM5, GRM7, GTF3C5, GUK1, GYPC, GZMA, HLA-DMA, HLA-DMB, HLA-DQB1, HLA-DRA, HLA-DRB1, HOMER1, HP, HS6ST3, IFT88, IGF2R, IGFBP2, IL18RAP, IL1R2, IL2RB, ITGA2B, ITK, KCNB1, KCNQ5, KCTD15, KHK, KIF5B, KIF5C, KIT, LIN28B, LRP1B, LTF, MAD1L1, MAK, MANBA, MAP3K15, MARVELD1, MGAT4C, MRPS33, MTDH, MYC, MYL4, MYO10, NCALD, NCKIPSD, NELL1, NEUROD6, NGEF, NLGN1, NOX4, NR4A2, NRGN, NRXN1, NSUN4, NUAK1, NUTF2, NVL, OPA1, ORAI1, OSCAR, OTUD7A, PAX5, PBRM1, PCDH9, PCLO, PCSK1, PCSK5, PDE5A, PECAM1, PFKFB2, PGLYRP1, PIM1, PIPOX, PLAGL1, PLCL1, PLEKHF1, PLOD2, POP5, PPP1R16B, PRNP, PSMB9, PTBP2, PTGER4, PTPN22, PTPRC, PTPRD, PTPRF, RAB27B, RARRES2, RBM38, RBM39, RCOR2, RGS1, RGS6, RHOG, RIMS1, RIOK3, RNF213, RPL3, RPRD1B, RPRD2, S100B, S100P, SASH1, SCN2A, SDHC, SEMA3A, SERPINA1, SHANK2, SHMT2, SIAH2, SLC17A6, SLC31A2, SLC38A2, SMNDC1, SMYD3, SNAP91, SNTB1, SNX4, SOX5, SPAG16, SPPL3, SPTBN2, SRPK2, SST, STAG1, STARD9, STOM, SYNE1, SYNJ1, TCF3, TCF4, TCL1B, TES, THOC1, THRA, TLL2, TLR4, TMEM176B, TMEM43, TNFSF10, TNFSF4, TNIP1, TOP6BL, TPST1, TRHDE, TRIM2, TRIM25, TRPC1, TSPAN4, TXN, U2AF2, UBAP2, UNC13D, USP3, UST, VAMP5, VAMP8, VCAN, WASF3, WNT11, YOD1, ZFP36, ZFPM2, ZHX3, ZMYND8, ZNF804A

Column: Table_7.XLSX-tissue-specific_KEGG-Unnamed_4
Caption: and 16 tissue-specific genes in both MDD and BP from CRE, PFC, and PBMC (**Supplementary Table 7**)  Click here for additional data file
Genes (124): ABCD1, ACADS, ADCY2, ALOX5AP, ANK3, APAF1, AQP3, ASAP2, ATG3, ATP2B1, BAK1, CACNB2, CADM1, CASP4, CDC25B, CFD, CHRM5, CLN5, CNTN1, CREB5, DAGLA, DCLRE1C, DEFA4, DGKB, DNAH6, DUSP1, EEF1A2, ERBB2, ERBB4, ESR1, ETS1, FADS2, FCGR2A, FGFR1, FHIT, GABRB1, GPX1, GRIK2, GRIN2A, GRM5, GRM7, GYPC, GZMA, HLA-DMA, HLA-DMB, HLA-DQB1, HLA-DRA, HLA-DRB1, HOMER1, IGF2R, IL18RAP, IL1R1, IL1R2, IL2RB, ITGA2B, ITK, KCNQ5, KIF5B, KIF5C, KIT, LDHC, LILRA1, LTB4R2, MANBA, MAP3K8, MAPK11, MYC, MYL4, MYO10, NCAM1, NGEF, NLGN1, NOX4, NRXN1, OPA1, ORAI1, OSCAR, PCLO, PDE5A, PFKFB2, PIK3R1, PLA2G5, PLCL1, PPP2R3A, PRNP, PTGER4, PTPRC, PTPRF, RHOG, RIMS1, RPL17, RPL3, RPS6KA2, SDHC, SEMA3A, SERPINA1, SHMT2, SLC17A6, SLC38A2, SMNDC1, SPTBN2, SST, STAG1, TCF3, TCL1B, THRA, TLR4, TNFSF10, TNFSF4, TNIP1, TRIM25, TRPC1, TXN, U2AF2, UBE2G1, VAMP5, VAMP8, VCAN, WASF3, WNT11, WNT5A, YOD1, ZFP36, ZNF354C

Column: Table_3.XLSX-MDD_ACC_magenta-Table_S3_MDD_ACC_magenta_module_genes
Caption: kME| > 0.8 to screen genes in tissue-specific modules (Supplementary Figures 2, 3 and **Supplementary Table 3**)  Click here for additional data file
Genes (392): AAAS, AADAT, AAGAB, ABLIM2, ACAP2, ACOT4, ACSF2, ACTMAP, ADAMTS19, ADAP1, ADCY10, AEN, AFAP1L2, AGAP2, AGBL4, AGFG2, AHRR, AKIRIN1, ANKRD16, ANKRD24, ANKRD34A, ANKRD35, ANKRD50, ANKRD9, ANO1, ANO2, ANP32A, APCDD1, ARHGAP42, ARK2C, ARK2N, ARMH3, ARX, ASAP1, ATAD2B, ATPAF1, AXIN2, B3GNT6, BAG2, BAHCC1, BEX2, BLID, BRSK1, BRWD1, C10orf88, C10orf95, C11orf16, C11orf24, C11orf71, C19orf53, C1orf174, C1orf50, C1orf54, C20orf96, C3orf52, C8orf33, C9orf40, C9orf78, CABLES1, CALHM1, CALHM2, CBLN4, CCDC136, CCDC198, CCDC85A, CD99L2, CDK2AP1, CELA3B, CFAP298, CFAP410, CHIT1, CHPF2, CHSY3, CIBAR1, CLEC14A, CNIH2, CNPY2, COQ4, COX7A2L, CPT1C, CRACD, CRCP, CRTC3, CSRNP2, CTHRC1, CTXN1, CUL9, CYREN, CYTH1, CZIB, DACT3, DCAF15, DCAF16, DCAF6, DCAF7, DCBLD1, DDRGK1, DEFB125, DENND4B, DENND5A, DLX1, DMRT3, DNAAF8, DNAH5, DNAH6, DNAJA4, DNAJC2, DSTYK, EAPP, EARS2, EID2B, EIF3L, EIF4H, ELFN2, ELOC, EML2, EOLA2, EPHA10, ERG28, ESYT1, FAM114A2, FAM133A, FAM162A, FAM174B, FAM174C, FAM193B, FAM32A, FAR2, FBXO31, FERRY3, FGGY, FHIP2B, FIRRM, FMN2, GALNT9, GAR1, GARIN5A, GATD3, GFM1, GLRX3, GMPS, GPN2, GPRIN1, GPRIN2, GPSM1, GPT2, GSTO2, HAUS5, HAVCR1, HDAC7, HECW2, HES6, HMGXB4, HNRNPA2B1, HNRNPH1, HNRNPK, HNRNPM, HNRNPR, HPGDS, HSD11B1L, HSDL1, HTT, IL17D, ILRUN, INO80D, INPP5K, INTS15, ISLR2, KANK3, KAT2A, KAT2B, KATNAL1, KCNH3, KCNK4, KCTD21, KDM3B, KDM4D, KDM6B, KDSR, KIAA1671, KIF20B, KIF22, KIF6, KIFC2, KLHL35, KPLCE, KRT35, LAPTM4A, LGI4, LGSN, LHFPL4, LINGO1, LINGO2, LMLN, LPAR6, LPCAT3, LRRC27, LRRC34, LRRC4, LRRC59, MAB21L4, MAGI3, MAGIX, MAK16, MAP1LC3A, MAP7D1, MAPK1IP1L, MCEE, MEAF6, MED1, MED17, MEIS3, METTL13, MFF, MGAT5B, MIIP, MINDY3, MLEC, MLST8, MMADHC, MMD2, MMS19, MPRIP, MRAP, MRNIP, MS4A15, MSL2, MUL1, MYG1, MYH7B, N4BP2L2, NAAA, NACC2, NANOS3, NBAS, NDFIP2, NDUFA2, NDUFA6, NDUFAF3, NEIL2, NHP2, NHSL3, NICN1, NLGN2, NOP10, NOP16, NPM2, NTN3, NUP93, NXPH2, OAZ2, PACSIN1, PDCD11, PDX1, PDZD4, PEBP4, PGAP3, PGBD1, PGP, PI4KA, PITPNM2, PLA2G15, PLAAT3, PNMA6A, PPIL6, PPP1R14C, PPP4C, PRG4, PRICKLE1, PRKAB2, PRKCB, PRSS35, RAB40C, RALGAPA1, RAP1A, RAPH1, RASD1, RBM11, REX1BD, RFX7, RGMA, RGMB, RIMS4, RIOX1, RMC1, RNF115, RNF139, RNF175, RPAIN, RPF1, RPRD2, RPRML, RRP1, RRP7A, RRP8, RTN4R, RTN4RL1, S1PR1, SAMHD1, SEL1L3, SGK1, SH2D5, SIGMAR1, SIK3, SIVA1, SKP1, SLC13A5, SLC25A18, SLC25A26, SLC32A1, SLC33A2, SLC45A4, SLC48A1, SLC8A3, SMAD2, SMOC1, SNRNP27, SNRNP40, SNX32, SPCS3, SPIRE2, STAMBPL1, STMN3, STOX1, STRADA, SYT3, SYTL4, TACO1, TADA2A, TADA3, TAF1D, TAFA2, TBC1D24, TCEAL3, TECPR2, TEDDM1, TEX261, TIAM2, TIGD7, TMBIM6, TMEM117, TMEM151A, TMEM184C, TMEM198, TMEM204, TMEM8B, TMX1, TMX4, TP53AIP1, TP53TG5, TRAPPC9, TRMT112, TRMT2B, TSHZ2, TTC38, TUSC1, UBA5, UBE2E2, UBE2T, UBR7, UBXN1, UBXN2B, UBXN4, UBXN7, ULK4, USP43, VASN, VKORC1L1, WDR35, WNK2, XIAP, YLPM1, YPEL4, ZBTB46, ZBTB47, ZC3H12B, ZDHHC22, ZDHHC23, ZFP14, ZMYND12, ZMYND19, ZNF496, ZNF519, ZNF540, ZNF697, ZNF783, ZNF827, ZNF839, ZNF862, ZNHIT6, ZRANB3, ZRSR2

Column: Table_3.XLSX-MDD_CRE_lavenderblush3-Table_S3_MDD_CRE_lavenderblush3_module_genes
Caption: kME| > 0.8 to screen genes in tissue-specific modules (Supplementary Figures 2, 3 and **Supplementary Table 3**)  Click here for additional data file
Genes (110): ABCD2, ACTN1, ADAM20, ALDOA, ANXA2, ATP7B, CA8, CABP2, CDC14B, CDH20, CDON, CLVS2, CNTLN, CTCFL, CUTA, CYB5R3, DAO, DENND4A, DHDDS, DIAPH2, DUSP22, DUT, EN2, EPHA6, ESS2, EXPH5, FARP2, FAT2, FAU, FGF20, FOXO3, FTL, FXR1, GAB2, GABRA6, GPLD1, GPR135, GPR52, GRID2, GRM4, GTPBP8, H4C4, HEBP1, HEG1, HERC3, INPP5B, KCNH1, KIAA1586, KIF21B, KRT10, KRT19, LAMP1, LONRF3, MAB21L1, MAGEA8, MBOAT7, MON2, MPHOSPH9, MRPL49, MT1H, MTNR1A, OAZ1, ORAI2, PARD6B, PCBP3, PCDHA10, PCDHA5, PCMTD2, PDE3A, PGAM2, PGF, PHKB, PLA2R1, PPP2R3C, PRR11, RANBP17, RIPOR1, RNF152, RNF43, RPL22, RPL32, RPS21, RPS7, SIX2, SLC29A2, SLC4A10, SSR4, SUPT16H, SVEP1, SYT14, TARBP1, TAS2R3, TAS2R4, TBC1D15, TIMP4, TLE2, TLL1, TRIM17, TRIP11, TXN2, UBE2A, VAX2, WNT1, XYLB, ZNF154, ZNF208, ZNF221, ZNF484, ZNF670, ZP2

Column: Table_3.XLSX-MDD_CRE_brown4-Table_S3_MDD_CRE_brown4_module_genes
Caption: kME| > 0.8 to screen genes in tissue-specific modules (Supplementary Figures 2, 3 and **Supplementary Table 3**)  Click here for additional data file
Genes (146): ACTL9, ADCK2, ADNP2, AP1S2, ARPC5L, ATOSA, ATP1B3, BCS1L, BOD1L2, BUB1, BUD31, CALCR, CARF, CCDC51, CCDC90B, CENPC, CEP128, CHCHD7, CLHC1, CLVS1, COX5B, COX6B1, CRP, CSF2, CYP19A1, CYS1, DEGS2, DEXI, DIABLO, DNAJA3, DSG3, EFCC1, EIF3I, EVA1C, FABP4, FBXL15, FKBP1A, FOXO3, GADD45A, GGPS1, GKN1, GNAS, GSTO1, GTF3A, HACL2, HDHD5, HGF, HID1, IMP3, INTS12, ISOC1, JMJD1C, KCNH7, KIAA0825, L3HYPDH, LARP7, LDHC, LGALS1, LIPC, LSM5, LSM7, LURAP1L, LYRM1, LYRM4, MAN1B1, MAP10, MARK3, METTL15, MKI67, MMD, MRPL13, MRPL40, MSANTD2, MTCL2, MUC13, MZF1, NAA25, NAGPA, NIF3L1, NR1H4, NRGN, NTAN1, PEX16, PLCD1, PLK4, PMCH, POMK, POP5, PPP1R17, PRDX4, PRR35, PSMB1, PSMB6, RABEPK, RBM39, RFTN1, RMND5A, RPA3, RPL22, RPL37A, RPP40, RPS24, SCAND1, SH3BGRL, SNRPF, SNX3, SPCS1, SPDL1, SPIDR, SRPRB, SSX3, STK24, STPG1, TACC1, TAS2R14, TBC1D31, TEX11, THAP11, TIMM10, TIMM23, TMEM221, TMEM232, TMEM237, TMSB10, TPP1, TRAPPC11, TRAPPC2, TRIM67, TUBA1C, TXNDC9, TYR, UQCC2, UQCRH, URM1, VPS37C, WASHC3, WFDC8, YAE1, ZBTB8B, ZGRF1, ZHX1-C8orf76, ZMIZ1, ZNF257, ZNF419, ZNF425, ZNF852

Column: Table_3.XLSX-MDD_PFC_bisque4-Table_S3_MDD_PFC_bisque4_module_genes
Caption: kME| > 0.8 to screen genes in tissue-specific modules (Supplementary Figures 2, 3 and **Supplementary Table 3**)  Click here for additional data file
Genes (491): A4GALT, AAMP, ABCA4, ABCC1, ABCC9, ACADS, ACE, ACSBG2, ACTL7A, ACTN3, ACVRL1, ADAM12, ADAMTS12, ADRB3, AIPL1, AKAP3, ALDH3A1, ALDOB, ALKBH1, ALLC, ALOXE3, ANGPTL7, AP1B1, AP1M2, APOA4, APOB, AQP6, ARID1B, ARL8A, ARR3, ARSL, ASB7, ASCL3, ASIP, ATG4B, ATP2C2, AURKC, AVPR1B, B3GALT6, B3GNT3, BATF3, BBS2, BDKRB1, BEND5, BEST2, BFSP1, BIRC6, BMP1, BMP4, BMP5, BMP8A, BTBD9, BTN1A1, C1GALT1, C1QTNF1, C8B, CA7, CACNG5, CALCA, CALML6, CAPN6, CAPN9, CARD10, CARD6, CCDC70, CCDC87, CCKAR, CCL22, CCNF, CD209, CDC6, CDKN3, CER1, CETN1, CFB, CHD3, CHDH, CHRM2, CHRM4, CHRNA2, CHRNB2, CHRNG, CIDEA, CLCF1, CLCN1, CLDN16, CLDN4, CLIC2, CMA1, COG1, COL11A2, COL4A6, COLEC10, CRYBA2, CRYBB1, CRYBG2, CSF3, CSHL1, CTRC, CYP1A1, CYP2C18, CYP3A4, CYP4F12, DBH, DCHS2, DEFA5, DENND1A, DHX57, DNA2, DNAAF10, DNAI1, DNAJC5, DNASE2B, DNTTIP2, DRD5, DSCC1, DTNBP1, E2F1, ECM1, EDA2R, EHD2, ENG, ENPP1, EPC1, EPHA2, EPHB2, EPHB3, ERCC8, ESR2, ETV7, EVC, EXO1, FAM120C, FAM124A, FAM20C, FAP, FBXO15, FDX1, FGB, FGD4, FGF21, FGFR4, FIBIN, FKBP6, FKBPL, FLYWCH2, FMOD, FOXJ1, FOXK1, FOXL1, FOXP3, FOXQ1, FRMD1, FSCN3, FSHR, FST, FTCD, FURIN, FXYD3, GABRR2, GAL, GALE, GALNT8, GATD1, GCNA, GDF3, GDF5, GDPD2, GGCT, GGT5, GH1, GLCCI1, GLP2R, GLRA3, GPR155, GPR21, GPR45, GPX5, GTF3C6, HAAO, HAP1, HES2, HHLA1, HJURP, HMX1, HNF4A, HOXB1, HOXB3, HOXB7, HOXC10, HOXC11, HOXC5, HOXC8, HOXD9, HPSE2, HPX, HRH2, HSPB6, HSPG2, HTR1A, HTR1F, HTR3B, IBSP, ICAM1, IFNB1, IGFBP2, IGFBP4, IL1RAPL2, IL33R, INTS10, ITGB3BP, ITGB6, IVL, KAZALD1, KCNJ5, KCNK5, KCNV2, KCTD10, KHK, KIFC1, KIFC3, KIRREL3, KLHL31, KLK11, KREMEN1, KRT36, KRT38, KRT4, KRT75, KRT83, KRT9, LBP, LGI2, LIF, LMNB2, LRIG2, LRRC15, LRTM1, LZTS2, MAGEC3, MAT1A, MBD1, MC2R, MC3R, MCTS1, MDFI, MET, MFAP2, MIB2, MIP, MLN, MLPH, MMP11, MMP12, MMP13, MMP14, MMP2, MMP27, MOGAT2, MORN1, MOSPD1, MOSPD3, MRPL39, MRPL48, MS4A5, MST1R, MT4, MTG1, MTIF3, MUC1, MYBL2, MYF6, MYL1, MYL7, MYO7A, NCK2, NCR2, NDUFA9, NFAT5, NMBR, NPFFR1, NPPA, NR2E3, NRL, NUMBL, ODF1, OLFML1, OLFML2A, OPN3, OR1G1, OR2B2, OR2C1, OR2F2, OR2J3, OR3A3, OR5I1, OR7A17, OSGIN1, P2RY6, PADI3, PALB2, PAPPA2, PAX7, PCGF5, PDE6A, PDE6G, PDGFB, PFAS, PFKFB1, PHKG1, PIBF1, PICK1, PIGR, PIMREG, PIP, PITX3, PIWIL2, PKD2L1, PLA2G2A, PLEKHA3, PLEKHM3, PLS1, PLVAP, PLXDC1, PMFBP1, PNOC, POU3F1, PPID, PPP1R16A, PPY, PRAMEF12, PRDM14, PRELID1, PRIMA1, PRKACG, PRM1, PRM2, PRPS2, PRR3, PRSS22, PSG11, PSG3, PSG9, PSMA3, PSMB2, PTCH2, PTGES, PTGR3, PTPRH, PWP2, PXK, PYY, RAB17, RAB18, RAB3IP, RAD54B, RARRES1, RBM45, RCE1, RCVRN, REEP3, REM1, REPS1, RET, RLBP1, RLN1, RPP38, RSRC2, S100A14, S100A3, S100A5, S100G, SAG, SCGB1D2, SCML2, SCN4A, SCO1, SEMA6C, SERP1, SERPINF2, SERPINH1, SETD1A, SFRP5, SH2D4A, SHOX2, SHQ1, SIAH2, SIGLEC6, SIM2, SLC17A2, SLC22A14, SLC22A2, SLC22A8, SLC28A1, SLC28A3, SLC6A7, SLCO4A1, SLFN5, SLU7, SMCP, SMO, SMPX, SNAI1, SNX9, SOX14, SPECC1, SPPL3, SPRR3, SRC, SRPK3, SSX3, ST3GAL4, STAR, STRA6, SUDS3, SUGT1, SULT1C2, SUV39H1, SYDE1, SYNPO2L, TAF4B, TAS2R1, TAS2R16, TBC1D20, TBC1D4, TBX6, TCIM, TCP11, TCP11L1, TEAD4, TEX13A, TFAP4, THRSP, THUMPD3, TIMM50, TM2D2, TM4SF5, TMCC3, TMED8, TMEFF2, TMEM186, TMPRSS5, TMPRSS6, TNFRSF12A, TNRC18, TNRC6A, TNRC6C, TP53I13, TPM3, TREM2, TRHR, TRIM15, TRIP10, TRPA1, TRPV4, TSBP1, TSKU, TSPAN1, TTBK1, TUBAL3, TUT1, TXNDC12, UBR1, UCN, UPK2, USP29, USP37, VGLL1, VPS18, VTCN1, WFDC2, WNT11, WNT5B, WNT7B, WNT8B, ZBTB4, ZC3HAV1L, ZC3HC1, ZKSCAN3, ZNF16, ZNF232, ZNF318, ZNF385A, ZNF397, ZNF493, ZNF556, ZNF576, ZNF607, ZNF641, ZNFX1, ZNRF4

Column: Table_3.XLSX-MDD_PFC_lightcoral-Table_S3_MDD_PFC_ivory_module_genes
Caption: kME| > 0.8 to screen genes in tissue-specific modules (Supplementary Figures 2, 3 and **Supplementary Table 3**)  Click here for additional data file
Genes (1162): AARS2, AASDH, ABAT, ABHD14B, ABI3, ABRA, ABTB1, ABTB3, ACAD9, ACADS, ACP4, ACSF3, ACSM2A, ACSS1, ACSS2, ADAM33, ADAMTS14, ADAMTS17, ADH5, ADHFE1, ADIG, ADRA2A, AFAP1L1, AGTRAP, AK6, AKR1C1, AKR7A2, ALAS1, ALKBH2, ALKBH8, AMMECR1L, ANAPC4, ANAPC5, ANGPTL1, ANGPTL2, ANGPTL6, ANKFY1, ANKRD13A, ANKRD22, ANKRD34C, ANKRD44, ANKRD53, ANKRD54, ANO3, ANTKMT, AOPEP, AP1AR, AP3M1, AP4B1, AP4M1, APBA2, APBB1, APLN, APLNR, APOA4, APOL4, APOO, APOOL, AQP6, ARC, ARF3, ARG2, ARHGAP18, ARID1B, ARID2, ARL4D, ARMC9, ARPC3, ARRDC1, ARRDC2, ARVCF, ASAP2, ASB13, ASIC1, ATF4, ATG4D, ATG9A, ATG9B, ATL3, ATOH8, ATP2B1, ATP6V1E2, ATRX, ATXN10, ATXN7L3, B3GNT3, B3GNT5, B4GALNT2, B4GALNT3, B9D1, BAIAP2L1, BANF2, BATF2, BBS2, BCDIN3D, BCL2L15, BEND5, BIRC6, BLOC1S2, BLOC1S3, BOLL, BRD7, BRI3, BRI3BP, BRINP2, BTG1, C1QTNF1, C1QTNF12, C1R, C1orf115, C1orf216, CA7, CABLES2, CABP1, CACNB1, CACNG1, CACYBP, CALHM6, CALU, CALY, CAMTA2, CAP1, CAPS, CASKIN2, CATSPER2, CATSPER3, CBY2, CC2D1B, CCAR1, CCDC122, CCDC124, CCDC137, CCDC14, CCDC141, CCDC142, CCDC146, CCDC150, CCDC17, CCDC177, CCDC181, CCDC24, CCDC27, CCDC38, CCDC42, CCDC50, CCDC97, CCL26, CCM2, CCNDBP1, CCNK, CCNQ, CCNY, CD59, CDIPT, CDK17, CDK18, CELF3, CENATAC, CENPH, CEP112, CEP15, CEP170B, CFLAR, CHCHD1, CHCHD5, CHD2, CHD3, CHDH, CHORDC1, CHRDL2, CHRM3, CHRND, CHST14, CIB3, CITED4, CKAP2L, CLCN2, CLDN20, CLEC12B, CLEC4C, CLEC4F, CLPTM1L, CLTC, CLTCL1, CLU, CLYBL, CMIP, CMTM5, CMTM7, CNGA4, CNNM2, CNOT6L, COG1, COG3, COL11A2, COL20A1, COLGALT2, COMMD1, COMMD5, COMTD1, COP1, COQ10A, COQ5, COX18, COX19, CPAMD8, CPNE2, CPXM1, CREB3, CRYGS, CSF2RA, CSRNP3, CST11, CUL4B, CWC15, CWH43, CXCL16, CYP2R1, CYP4F22, CYTH2, D2HGDH, DAPL1, DBNL, DCUN1D3, DDX20, DEDD2, DEFB108B, DEFB119, DEFB123, DENND1A, DENND5B, DEPTOR, DERL3, DGKZ, DHRS11, DHRS13, DHX33, DHX37, DIP2B, DIS3L, DLAT, DLG1, DLG3, DLG5, DMRTA1, DMRTA2, DMRTC2, DNAAF10, DNAAF2, DNAJB11, DNAJB8, DNAJC5, DNHD1, DOCK11, DPH3, DRC2, DRC5, DRD5, DTD1, DTNBP1, DTX4, DUS3L, DUSP16, DUSP18, DUSP23, DYM, DYRK3, E2F1, EBPL, ECHDC2, ECM1, EDN3, EEF1A1, EGFL7, EHD2, EHMT2, EID1, EIF1AD, EIF2S3, EIF3F, EIF4E3, ELOF1, ELP2, EME2, EMX1, ENPP7, ENSA, ENTREP1, ENTREP2, EPHB2, EPHB3, EPS15, ERGIC1, ERICH1, ESPNL, ESRRB, EVC2, EXOC1, EXOC4, EXOC6, EXOC8, EXOSC1, EXOSC3, FABP3, FAM107B, FAM120B, FAM131B, FAM168B, FAM169A, FAM184A, FAM20A, FAM3B, FAM53A, FAM78A, FAM8A1, FAM9C, FAT1, FATE1, FBF1, FBH1, FBXO15, FBXO30, FBXO32, FBXO33, FBXO39, FBXO43, FBXO6, FBXO8, FBXW5, FCSK, FEM1A, FER, FGD4, FKBPL, FLVCR1, FLYWCH2, FMOD, FMR1, FNDC7, FOXK1, FOXN4, FOXP1, FOXP3, FOXR2, FUCA2, FUT1, FXYD3, FYRD1, GALM, GALNT14, GANC, GARIN1A, GARIN6, GATD1, GBGT1, GCC2, GCNT4, GDPD2, GEMIN5, GEN1, GFM2, GFPT2, GGCT, GHDC, GHRL, GIMAP7, GINS1, GLI1, GLOD5, GLYATL2, GOLGA4, GOSR1, GPBP1, GPR108, GPR174, GPR21, GPR3, GPRASP1, GPX3, GRIPAP1, GSC, GTF3C6, GYG2, H1-8, H2BW2, HAGHL, HAS1, HAUS2, HAUS6, HAVCR2, HBS1L, HDAC10, HEATR3, HERC2, HERPUD2, HES4, HEXD, HIBADH, HIPK4, HM13, HMGB4, HMGN2, HMGXB3, HNF4A, HOXD4, HPDL, HPS3, HPS5, HR, HSF5, HSPA13, HSPA5, HSPB6, HSPE1-MOB4, HSPG2, HTATSF1, HTR1E, HTR5A, HTRA4, HUS1B, IARS1, IER5L, IFNK, IFT22, IFT46, IGF2BP2, IGFALS, IGFBP2, IGFBP4, IGFL1, IGSF22, IGSF9, IHO1, IL17F, IL20RB, IL23R, IL6ST, INHBA, INPP5J, INSC, INTS4, IPMK, IQCF2, IQGAP3, IRAK2, IRF2BP2, IRX1, ISCA1, ISCA2, ITGA11, ITGBL1, ITPRID1, JDP2, KAZN, KCNA7, KCNJ8, KCNJ9, KCNK17, KCTD10, KCTD6, KDM5D, KGD4, KHDRBS2, KHK, KIAA2013, KIF17, KIF2B, KLC2, KLF12, KLF13, KLHDC8B, KLHL26, KLHL6, KLHL8, KRT72, KRT73, KRT77, KRT78, KRT79, KRT80, KRT82, KRTAP10-11, KRTAP19-3, KRTAP4-3, KRTCAP2, KRTCAP3, L3MBTL2, L3MBTL4, LAIR1, LAMTOR5, LCA5L, LCN6, LCOR, LDHB, LELP1, LEMD2, LENG1, LENG9, LGALS13, LHX4, LIX1L, LMOD1, LOXHD1, LOXL3, LPAR5, LPCAT2, LPCAT4, LRGUK, LRRC56, LRRC58, LRRC8D, LRRFIP1, LSM10, LYAR, LYG1, LYG2, LYSMD4, LYZL1, LZIC, LZTS2, MACIR, MAD2L2, MAF1, MAGEH1, MAGT1, MAP3K10, MBD1, MBD3L1, MBOAT1, MCAM, MCM8, MCUR1, MECOM, MED10, MED26, MEF2A, MFHAS1, MIB2, MICAL2, MID2, MIDN, MIER1, MINDY1, MLLT6, MMAB, MMEL1, MMP2, MON1A, MORN3, MOV10, MPC2, MPND, MRC2, MRGPRX4, MROH9, MRPL14, MRPL21, MRPL30, MRPL37, MRPL43, MRPL45, MRPL47, MRPL48, MRPL52, MRPL54, MRPL55, MRPS10, MRPS26, MRPS5, MRPS6, MRPS9, MRRF, MTARC2, MTHFD1, MYBBP1A, MYL10, MYO18B, MYO3B, N4BP2, N4BP3, NACAD, NANOS2, NCR2, NDUFAF4, NDUFB1, NDUFB4, NDUFS2, NEFH, NEK10, NEK11, NELFB, NEXN, NFAM1, NFKBIZ, NFS1, NHLH1, NHLRC3, NIBAN2, NIN, NKAIN1, NKAP, NKAPL, NKPD1, NKTR, NLGN3, NLRP7, NLRP9, NMNAT1, NOG, NOLC1, NOXO1, NRM, NSG1, NSMCE1, NSMCE2, NSUN4, NT5C1A, NT5DC1, NUB1, NUDCD2, NUDT16, NUDT22, NUFIP2, NUMBL, OCIAD1, ODAD1, OLA1, OMA1, OR1C1, OR2K2, OR2L2, OR4D1, OR52D1, OR8D2, ORMDL1, OSBPL5, OTOP2, P2RX7, PABIR1, PABPC1, PAG1, PAIP2, PAMR1, PANX2, PAPLN, PAPPA2, PAQR7, PARP14, PARP15, PARP9, PARS2, PARVA, PASD1, PATL1, PAX2, PCBD2, PCDH1, PCDHB11, PCDHB12, PCGF5, PCLO, PDCD2L, PDE7A, PDGFA, PDHA1, PDP1, PDPR, PEAR1, PEX2, PGBD2, PGLYRP2, PHACTR4, PHETA1, PHF12, PHF13, PHF19, PHF23, PHLDA3, PHLPP1, PIGM, PIGU, PIGX, PINX1, PIP, PIP4K2B, PITPNB, PKD1L2, PKHD1, PKHD1L1, PLA2G5, PLEKHG2, PLEKHG4B, PLRG1, PLXDC1, PLXNB3, PM20D2, PNMA8A, POGLUT3, POLE4, POLR2K, POLR3GL, POLR3H, POU3F1, PPFIA3, PPHLN1, PPID, PPM1K, PPP1R12C, PPP1R3E, PPP4R4, PPTC7, PRDM7, PRKACB, PRKG2, PRKN, PRMT6, PRPF31, PRR12, PRR13, PRR3, PSMA8, PSMD11, PTGR3, PTRH1, PTTG1IP, PUS10, PUSL1, PWWP2B, PXK, PYGO2, QSOX2, RAB14, RAB1A, RAB24, RAB2A, RAB2B, RAB3A, RAB5A, RAB6A, RAD18, RAD9B, RANBP9, RAPGEF2, RAPGEF3, RAPGEF6, RARB, RARS2, RASA2, RASGRF1, RASSF6, RBM43, RBP2, RC3H1, RCHY1, RDH10, RDM1, REEP3, REG3G, RELL2, RERGL, RFESD, RFPL2, RGL3, RGS18, RIC3, RIOK1, RLIG1, RMDN3, RNASEH2C, RNF135, RNF144B, RNF145, RNF151, RNF166, RNF185, RNF20, RNF212, RNF6, RNF8, RNPC3, ROPN1B, ROPN1L, RORA, RPA1, RPL10A, RPL12, RPL18, RPL22L1, RPL27A, RPLP0, RPLP1, RPLP2, RPS19BP1, RPS2, RPS27, RPS27A, RPS3, RPS4X, RPS6KC1, RPS9, RPUSD1, RPUSD4, RSPH3, RSPO1, RTF1, RTKN2, RTN4IP1, RUNDC1, S100Z, SACK1B, SACK1C, SACK1F, SACK1G, SAMD11, SAT2, SBSN, SC5D, SCFD2, SCGB3A1, SCGB3A2, SCN1A, SCN1B, SCYL1, SEC11C, SEC22C, SEC62, SECISBP2L, SEL1L, SELENOK, SELENON, SELENOO, SEMA3F, SEMA4B, SEMA6C, SERTAD1, SESN2, SETDB2, SFN, SFT2D1, SFXN2, SGMS2, SH2D3C, SH3BP5, SH3BP5L, SH3KBP1, SHCBP1L, SHISA5, SIGLEC11, SIK2, SIN3A, SIRPD, SIRT2, SIRT3, SLC13A3, SLC15A4, SLC23A1, SLC24A4, SLC25A19, SLC25A28, SLC25A30, SLC25A36, SLC26A11, SLC26A6, SLC27A1, SLC28A1, SLC30A7, SLC35A4, SLC35B3, SLC35G2, SLC36A4, SLC37A3, SLC39A11, SLC3A1, SLC43A2, SLC45A3, SLC47A2, SLC49A4, SLC4A9, SLC5A9, SLC66A3, SLC6A11, SLC6A18, SLC9A9, SLCO4A1, SLFN13, SLU7, SMAD1, SMAP2, SMIM8, SNAI1, SNAPIN, SNX22, SNX33, SNX6, SNX9, SOX5, SPACA4, SPANXB1, SPATA13, SPATA21, SPATC1, SPATS2L, SPCS2, SPEF2, SPINK6, SPMIP8, SPNS1, SPOCD1, SPPL3, SPSB2, SPTB, SRA1, SREBF2, SRPK2, SRXN1, SSBP4, ST8SIA5, STAR, STARD10, STAU2, STK11IP, STK31, STK40, STX12, STXBP5L, STYX, SUCNR1, SUGT1, SUMF1, SUMF2, SURF4, SUSD1, SUSD2, SYAP1, SYBU, SYCN, SYNM, SYTL1, TAF8, TAMALIN, TANC2, TAS2R39, TBC1D20, TBC1D23, TBC1D30, TCEA3, TCF19, TCF7L1, TCIM, TEAD2, TEKT3, TENT2, TERT, TFAP2E, TFAP4, THAP8, THUMPD3, TIGD1, TIGD5, TIMD4, TINAG, TLNRD1, TM2D2, TMBIM4, TMC1, TMED6, TMEM101, TMEM116, TMEM120A, TMEM121B, TMEM129, TMEM138, TMEM139, TMEM141, TMEM143, TMEM175, TMEM185A, TMEM205, TMEM231, TMEM270, TMEM37, TMEM45B, TMEM52, TMEM59L, TMEM60, TMEM63B, TMEM69, TMEM79, TMEM91, TMEM92, TMPRSS11E, TMUB1, TNFRSF10A, TNFRSF18, TNFRSF19, TNRC18, TNRC6A, TNRC6C, TOMM40L, TOP1MT, TP53INP1, TP53RK, TPBG, TPM3, TPRG1, TRAF7, TRAP1, TRERF1, TRH, TRIL, TRIM11, TRIM41, TRIM42, TRIM54, TRIM56, TRIM63, TRIM65, TRIM7, TRIML2, TRMT5, TRMT6, TRPT1, TSGA10IP, TSHZ1, TSHZ3, TSLIG3C, TSN, TSNAXIP1, TSPAN33, TTC16, TTC32, TTC36, TTC5, TTC9, TTLL2, TTYH3, TUBGCP6, TUG1, TXNDC17, TYW3, U2AF1L4, UBA2, UBE2D2, UBE2G1, UBE2R2, UBL7, UBQLNL, UBR1, UHMK1, UHRF2, ULBP3, ULK3, UNC5CL, UNK, UQCC1, UQCR10, USH1C, USHBP1, USP33, USP35, USP37, USP42, UTP15, VAPA, VARS2, VEPH1, VIRMA, VMA22, VMO1, VPS13D, VPS25, VPS37A, VSIG1, VSIG2, VSTM1, WASF2, WDR12, WDR24, WDR36, WDR38, WDR81, WDR89, WDR90, WFDC12, WFIKKN1, WNT8A, WNT9A, WNT9B, WSB2, XAGE3, XRCC6, XRN1, YKT6, YPEL3, ZACN, ZAN, ZBTB2, ZBTB3, ZBTB4, ZBTB45, ZC3H8, ZCCHC24, ZDHHC12, ZDHHC16, ZDHHC19, ZDHHC2, ZDHHC24, ZFTA, ZFYVE1, ZFYVE19, ZFYVE28, ZFYVE9, ZIK1, ZKSCAN2, ZMYND15, ZNF182, ZNF2, ZNF274, ZNF275, ZNF280C, ZNF33A, ZNF341, ZNF362, ZNF366, ZNF397, ZNF398, ZNF438, ZNF469, ZNF493, ZNF510, ZNF512, ZNF513, ZNF514, ZNF517, ZNF518B, ZNF526, ZNF530, ZNF572, ZNF585A, ZNF600, ZNF606, ZNF630, ZNF653, ZNF687, ZNF689, ZNF700, ZNF709, ZNF746, ZNF763, ZNF77, ZNF786, ZNF789, ZNF791, ZNF805, ZNF829, ZNF831, ZNF875, ZNF92, ZSCAN31, ZSWIM1, ZSWIM4, ZSWIM6

Column: Table_3.XLSX-MDD_PBMC_lightskyblue-Table_S3_MDD_PBMC_lightskyblue_module_genes
Caption: kME| > 0.8 to screen genes in tissue-specific modules (Supplementary Figures 2, 3 and **Supplementary Table 3**)  Click here for additional data file
Genes (367): ABHD15, ABRAXAS1, ACBD3, ACP3, ACSM3, ADAM28, ADAM8, ADAMTSL4, ADCY9, AEBP1, AFF3, AHI1, AHNAK, AIM2, AKNAD1, ALDH2, ALPP, AMIGO1, AMOTL1, ANKRD40, ANKRD55, AP3B1, APBB1, APOM, ARID1A, ATOX1, ATP2C1, ATP8B4, B3GALNT1, BAALC, BLCAP, BLNK, BPI, BRPF1, BTLA, C11orf21, C17orf78, C1RL, CA6, CACNA1C, CACNB3, CAMP, CAP1, CAPZA2, CARD16, CASP1, CAVIN2, CCDC15, CCDC158, CCDC88A, CCL3, CCND3, CCR9, CD160, CD180, CD1C, CD1D, CD247, CD300LF, CD38, CD69, CD72, CDC14A, CDC42BPB, CDK4, CDS2, CDV3, CEND1, CEP152, CEP350, CETP, CFDP1, CHFR, CHI3L2, CIMAP1B, CIMIP6, CLEC12A, CLEC1B, CLEC2B, CLEC7A, CMKLR1, CNOT8, COL6A1, CORO1B, CPLX2, CR1, CREBL2, CRISPLD2, CRTAP, CSTB, CTLA4, CUTC, CYP39A1, DDX21, DFFB, DHCR7, DHX34, DLD, DNAH14, DNAJC15, DNAJC17, DNAJC9, DNASE1, DOCK3, DPYD, DSC2, DTX2, DUSP1, ECHDC3, EIF3E, EIF3G, ELL2, EML3, ENTPD4, EPN2, ERMAP, EXD1, EZH1, F2RL1, FANCA, FCER1A, FCER2, FCGR2C, FDXACB1, FLVCR2, FMO5, FOLR3, FOS, FRAT1, FUT7, FZD2, GABARAPL1, GALNT10, GALNT3, GATA3, GATAD1, GFAP, GNAI2, GOT1, GPC1, GPR18, GPR37L1, GRB10, GSPT2, GYG1, H2AC11, HCLS1, HCST, HDAC6, HDDC2, HECTD3, HIPK2, HLA-DQA1, HMGB2, IDH2, IFIH1, IL18RAP, IL1B, IL2RA, IL9R, ILK, IMP4, INTS8, IPO7, IRAK4, ITGA4, ITGB1, ITGB3, KARS1, KCND3, KCNE3, KIAA1328, KIR2DS5, KLF4, KLRF1, KNTC1, KPNA1, LAIR1, LAIR2, LCN2, LEP, LILRB4, LIMS1, LPIN1, LRMDA, LRRIQ3, LXN, MALT1, MAP3K12, MAP3K9, MAP6D1, MARK4, MCCC1, MCOLN2, MEA1, MEOX1, MGAT2, MIF, MIPEP, MLC1, MOBP, MPHOSPH8, MPL, MPZL2, MRPS18A, MRPS7, MS4A3, MT3, MTMR11, MYB, MYBL1, MYO1H, NAALADL1, NAGA, NCOA4, NEDD4L, NRSN2, NUDCD3, NUP37, NUSAP1, NUTF2, ODAPH, OPHN1, OTULINL, P2RY10, P2RY13, P2RY14, PATE2, PATL2, PBXIP1, PCNA, PDE4DIP, PDGFRL, PEA15, PF4, PF4V1, PGS1, PIK3AP1, PIK3IP1, PLPBP, PMAIP1, POLR1D, PROX2, PRRG4, PRRT2, PSAP, PSMC3, PSMD7, PSTPIP2, PTCH1, PTPN12, PTPN21, PTPN22, PUF60, PYHIN1, RAB11A, RAB11FIP1, RAB33A, RABGAP1L, RAD51, RBL2, RBM43, RBP3, REDIC1, REV3L, RHBDF2, RNASE1, RNASE2, RNASE4, RNASE6, RNF125, RNF170, RNF187, RPL30, RPL31, RPL4, RPN2, RPS6KA2, RRM1, RRM2, RUNX2, RXFP2, SAE1, SCAPER, SELP, SERPINB2, SF3B3, SH2D1A, SH3BP1, SLAMF6, SLC20A2, SLC27A3, SLC30A1, SLC46A2, SLC4A5, SMURF2, SNX27, SPC24, SPOCK2, SRD5A1, SSBP2, STAP1, STAT1, SULT1B1, SYN1, SYPL1, TAF7, TBK1, TBL1XR1, TBX21, TCN1, TEAD1, TESK1, TEX55, TFEC, TGFBR3, TGIF2, THBS1, THG1L, THOC7, THRA, THY1, TIMM8B, TIPIN, TLR6, TMEM106A, TMEM123, TMEM33, TNFRSF10A, TNFRSF17, TNFRSF4, TNFSF4, TNFSF8, TOGARAM2, TOM1L2, TOPORS, TP53I3, TPM1, TRAM1, TRAM2, TSC22D3, TTC16, TTN, TUBB1, TULP1, TULP4, UBAP2, UBE2M, UBE2Q1, UFC1, UQCRQ, USO1, UTS2, VANGL1, VRK3, VSIG1, WASHC4, WDR18, WDR74, WWOX, XPOT, ZC3H11D, ZC3H3, ZDHHC14, ZMYM6, ZNF266, ZNF518A

Column: Table_3.XLSX-MDD_PBMC_darkolivegreen-Table_S3_MDD_PBMC_darkolivegreen_module_genes
Caption: kME| > 0.8 to screen genes in tissue-specific modules (Supplementary Figures 2, 3 and **Supplementary Table 3**)  Click here for additional data file
Genes (293): ABCB6, ABO, ABRAXAS1, ACBD3, ACVR2B, ADAM21, ADCY9, ADH1B, AKNAD1, ALDH2, ANGEL1, AP3D1, APOBEC2, APOBEC3D, APOC3, ARL4C, ATAD3A, ATOX1, BAALC, BECN1, C11orf65, C12orf56, C16orf78, C17orf78, C1orf210, C2orf69, C7orf57, C9orf57, C9orf72, CACNA1C, CACNB3, CAPZA2, CASP1, CAVIN2, CCDC158, CCL3, CCT5, CD200R1, CD247, CD300LF, CD69, CDK5R2, CDK9, CEND1, CEP152, CEP350, CFAP299, CFDP1, CLPS, CMC1, COG4, COL4A2, COMMD9, CREBL2, CREM, CSDC2, CSTB, CYP39A1, DBF4, DHRS3, DLD, DMAC2, DNAH14, DNAH3, DNAI2, DNAI7, DNAJB1, DNAJC15, DNAJC9, DORIP1, DPYD, DSPP, EBI3, EIF3K, EIF4B, ELAVL1, ENTPD4, EPHB4, ETFDH, FAM241A, FAM89B, FBXO5, FLVCR2, FRMD4A, FUCA1, FZD2, GALNTL6, GATAD1, GP6, GPX8, GSPT2, H1-5, H2AC25, H2AC6, HAGH, HARS2, HCLS1, HCRTR2, HCST, HDAC6, HHIPL2, HIRA, HLA-DQA1, HOXA6, HOXD11, HP1BP3, HSPE1, IDH2, IGF1R, IL20RA, IMP4, IPO7, IQCE, ITGA4, ITGAE, KARS1, LAIR2, LALBA, LAMB4, LARP1, LDLR, LENEP, LHFPL2, LHX5, LMAN2L, LMF2, LMO1, LOXL2, LPIN1, LRRC36, LSM14A, LSM2, LSM8, LXN, MALT1, MARK4, MCCC1, MDFIC, MEA1, MFN2, MICALL1, MICALL2, MIF, MPHOSPH8, MRPL16, MRPS18A, MRPS7, MTDH, MTF2, MTMR11, MYO1E, NAALADL1, NAB2, NAGA, NDUFS4, NIT2, NONO, NOP53, NOS3, NR1H2, NRN1, NSMCE4A, NUTF2, NXNL1, OCEL1, OFD1, OGA, OGT, PAEP, PAFAH2, PATE2, PDGFRL, PEF1, PFKFB3, PHLDB3, PIK3AP1, PLD4, PLEKHG4, PLPBP, PMAIP1, POLR1C, PPRC1, PRODH2, PRSS37, PSAP, PSMC3, PSMD7, PTBP1, PUF60, PZP, RAB11A, RAB11FIP1, RAB33A, RABGAP1L, RBIS, RBM6, RCL1, REDIC1, RENBP, REV3L, RHBDF2, RHOA, RNF125, RNF187, RPL31, RPL35A, RPL4, RSF1, RTN3, RYBP, S100A2, SAE1, SAMM50, SAP18, SCAPER, SCPEP1, SEMA3D, SF3B3, SH2B2, SH2D1A, SIDT2, SLC20A2, SLC25A14, SLC2A8, SLC30A1, SLC35E2B, SLC5A8, SMAD6, SMNDC1, SNCA, SNX27, SPEM2, SPESP1, SPINT2, SPOCK2, SPP2, SRI, SSBP2, SSH1, SSR1, STARD7, STK3, SUPT4H1, TAF7, TBC1D5, TBK1, TELO2, TESK1, TEX55, TGFBRAP1, THBS1, THOC7, THOP1, THY1, TIMM8B, TMC5, TMEM33, TNNC1, TOLLIP, TOR1A, TRAPPC6A, TSC22D4, TSKS, TSSK1B, TUBB1, TULP1, TULP4, UBAP2, UBE2O, UBE2Q1, UFC1, USH1G, USO1, USP49, USP9X, VPS11, XPOT, YARS2, ZBED4, ZBTB17, ZBTB24, ZC3H11D, ZCCHC2, ZDHHC14, ZER1, ZNF165, ZNF518A, ZNF593, ZNF674, ZNF683, ZNF738, ZNF766, ZNHIT1
